Paper: PMC11977650
Source: Rummagene, which extracts columns of genes from supplementary tables. Genes are given as human symbols even where the study used another organism, and not in the table's order.

Column: MOL2-19-1132-s002.pdf-5-Unnamed_5
Genes (10): MYC ZNF519 ZBED11 NUAK2 RUNX2 CCN2 NFKBIZ TENM2 CCN1 BAX

Column: MOL2-19-1132-s004.docx-1-Gene
Genes (8): AKT1 LATS2 LATS1 AKT3 YAP1 PIK3CA AKT2 CDH2

Column: MOL2-19-1132-s004.docx-1-Sequence
Genes (5): LATS2 AKT1 AKT3 AKT2 LATS1

Column: MOL2-19-1132-s004.docx-5-Gene
Genes (5): GAPDH CDH2 CCN1 CCN2 BAX
